Paper: PMC11863466
Source: Rummagene, which extracts columns of genes from supplementary tables. Genes are given as human symbols even where the study used another organism, and not in the table's order.

Column: 12943_2025_2262_MOESM1_ESM.docx-1-Gene
Genes (23): FOXC2, FZD5, FZD7, GAPDH, GSC, KLF8, LRP5, LRP6, PHF14, RNF43, SNAI1, SNAI2, TCF3, TCF4, TWIST1, WNT1, WNT3A, WNT5A, WNT7A, WNT9A, ZEB1, ZEB2, ZNRF3
